Gene lists read by software from the paper's tables and supplementary files (Rummagene). Names were converted to human gene symbols, whatever the organism studied; row order is not kept.

Genes (24): MT-ND3 GAPDH DNMT3B MT-ND1 PINK1 MT-ND4L MT-ATP8 MT-CO2 MT-ND5 TFAM MFF MT-ND4 MFN2 MT-ND2 MT-CYB MFN1 DNMT1 MT-ND6 TET1 TET3 MT-CO1 MT-ATP6 TET2 MT-CO3
Column: Table1.DOCX-0-Gene
Caption: Click here for additional data file

Genes (19): MT-ND6 MT-ATP6 PINK1 TFAM MFN1 MT-CO3 MT-ND5 MFN2 MT-CO2 MT-CO1 MT-CYB MT-ND1 MT-ND2 MT-ND4 MT-ND4L MT-ND3 MFF POLG MT-ATP8
Column: fgene-13-995887.nxml--Parameter
Caption: RPP (r = −0.8015), indicating the influence of global DNA methylation and cardiac physiology (**Table 2**)  Correlation data of global DNA methylation with the injury and mitochondrial function during cardiac I/R in adult rats: Pearson correlation of global DNA methylation with the cardiac hemodynamic parameters and listed mitochondrial genes has been calculated and the corresponding p-value and r-value are presented. p < 0.05 was considered statistically significantRPPGene expressionPGC 1αDnm1ParkinMFN1MFN2DRP1MFFFISPINK1TFAMPOLG1ND1CYTBND6ND5ND4LND3COX3ATP6ATP8COX2COX1ND2ND4

Paper: PMC9705337
